Paper: PMC6137979 (part 1 of 2)
Gene lists read by software from the paper's tables and supplementary files (Rummagene). Names were converted to human gene symbols, whatever the organism studied; row order is not kept.

Column: bty301_supplementary_data1.txt--ensembl_gene_id
Caption: locus x and a gene. Lists of genes identified as tissue-related are provided in **Supplementary Data**  Click here for additional data file
Genes (1101): COX6A1, GLUD1, TRIM9, KATNAL1, KIAA1549, PREPL, NEGR1, RIMBP2, CACNA1C, ST6GAL2, TAFA5, SHC3, HIP1R, STS, NXPH1, SPTBN4, ATP10B, GRIA3, HIVEP3, SORT1, ZBTB47, WASF1, ASPA, TP53BP2, GABRA2, WDR47, GABRB1, ADAM23, PLEKHA6, ATP1A3, AZIN2, SPTB, RELN, SECISBP2L, MAPK9, CDH10, RIMS2, SIRPA, AQP4, FBXW11, KLHL1, CARTPT, SOX11, GPC5, ABCG2, RALGPS1, KCNH3, PPP3CB, GNAI1, NAP1L2, STX1A, ADGRL1, TLN2, PAK3, APOC1, NTRK2, CALB2, NDRG2, PIP5K1C, MYCBP2, GPRASP1, PINK1, PAQR6, NLGN2, ITM2C, FTO, ESRRG, SYNJ2, VAT1L, GFAP, KCTD16, DPYSL5, RAP1GDS1, CCDC136, SLC4A3, DNM1, TSPYL5, HEY1, MARK4, STXBP1, TLE4, APBB1, CNR1, ITGB8, ROBO2, RAPGEF2, CAMK2G, ALDOC, MBP, SLC13A3, SPOCK2, SEZ6L, EEF1A2, SYP, RFX4, ATP13A2, BMERB1, CHGB, SLC6A13, BDNF, KIAA0513, RNF182, TSR2, PPM1E, PAFAH1B1, CRH, SLITRK1, DTNA, WSCD1, RTN1, SCRN1, LIMCH1, ZFYVE28, PPP2R2B, HRH3, SLC17A7, ADORA1, OXTR, SEPTIN4, PENK, RABGAP1L, PACS2, MAP7D1, RPH3A, HACD3, NEXMIF, SLC31A2, STOX2, SLITRK3, TULP4, GNB5, SCN2B, DENND5A, SLCO1A2, ENPP4, KALRN, PAK5, LMTK1, PEG10, BRSK1, PHACTR1, SPP1, RAB6A, SLC10A4, MLC1, TIAM2, CAMK4, KIF1B, FAIM2, MATR3, MYORG, PLCB1, GRM7, PLEKHH1, RAB3IP, PCDH9, ABCA2, ADCY2, APOE, GRM1, KIF17, ZDHHC17, PEA15, TOX, MECP2, ADCY5, NDRG4, SOBP, SLC8A3, FGFR3, CUX2, LGI1, SERPINI1, ETV1, SOX10, B4GALNT1, NECAB1, SV2A, SNRPN, RGS20, CPT1C, ZFP14, KLK6, VGF, TRPM3, PTK2B, SCN3A, JAM3, NETO2, CNP, GRIN2A, ZNF536, THY1, ABR, GNAZ, DLX1, BEGAIN, KCNJ2, ANKH, CSDC2, CLSTN3, GPHN, CPNE5, MAP2K4, TUBB2B, CAMK1D, GCK, RNF112, EVL, MAP1B, DISP2, MFAP3L, MARCKSL1, MRAS, ADGRA1, TTC9, NRGN, WDFY3, ZFHX2, YWHAQ, CTXN3, ARPP19, FGF12, TBC1D24, PJA2, STK39, LRRTM2, SEPTIN7, NAPG, GAL3ST1, MYO16, GRIN2C, SAMD12, CALN1, CX3CR1, CKB, HSD11B1L, NEDD4L, GPR17, BRSK2, SLC2A13, SV2C, CA10, FEZ1, IQCE, PLAAT1, ZNF804A, DYNC1H1, APPBP2, PTPRT, CYFIP2, NRG3, MPPED2, PCP4, SMOC1, OLIG1, IP6K1, DCLK1, GALNT13, DOCK3, CLASP1, HSD11B1, KCNIP2, AKAP11, CPLX1, CNDP1, LMTK3, NRG2, PDE1B, TMEFF1, DNM3, SHANK2, IGSF8, GABRG2, NOS1, HTR2C, ABCG4, DNAH9, PIAS2, HAPLN4, MATCAP2, IPCEF1, KCNIP1, PRAF2, ST18, NBEA, AVL9, DIRAS2, SNPH, SORL1, KCNJ4, DDHD1, LPGAT1, RHOBTB2, TTYH1, FGF1, ACTL6B, ANKRD36, ZNF529, SRGAP3, KCNA3, KIF21A, KCND2, CNTN4, ERBB4, GABARAPL2, CAMK2N2, GABRA1, SYT4, EXOC6B, NLGN4X, GPR158, ARHGEF9, GAS7, CBR1, FUNDC1, ZFP30, SYNE1, PLD3, LNX1, ATP6V1H, FAM184B, MEGF11, RYR2, DAO, TRIM37, PCDH19, GAP43, KCNN2, SLC24A2, RNF157, ATP6V0C, KCND3, KNDC1, L1CAM, HPRT1, ACOT7, SCN2A, AHI1, NAP1L3, SDC3, TRPM2, TRAK2, PANX2, SBK1, CACNA1G, STOX1, SEZ6, TOX3, EPHA5, GNAO1, CLSTN1, APBA2, DSTYK, SCAPER, MAP1LC3A, PCLO, TRPC3, SLC1A1, SNN, VSNL1, MAPK8, NRXN2, DNAJB2, PSPH, SEC14L5, ATP1B2, KCNB1, DNM1L, PSAT1, GLUD2, BTBD3, TRPC1, ETV5, FAM169A, CAMTA1, DYNC1I1, ARHGAP20, PCDH10, SLC6A1, NEURL4, RAP1GAP, TF, CADM1, DCTN1, SLC32A1, ANKIB1, TOGARAM1, PRODH, ADCY1, CLASP2, GPR19, TREM2, SPTBN2, CDC50A, ENC1, ATCAY, KCNJ3, TSC22D4, ELAVL4, RAB3A, HSPH1, BTBD9, JPH3, CIT, PDE4B, PCDHA9, VSTM2L, USP31, ERMN, ADGRL3, PHLPP2, MAG, TSPOAP1, SLC23A2, NECAB2, NMNAT2, SLC7A10, ABCB9, DAAM2, SCAND3, HECW2, ERC2, KIAA1755, GAB2, INPP4A, RGS4, EFNA3, MAP1S, SULT4A1, GRIA2, GPM6B, FAM107A, PJA1, FSD1, ABAT, TMEM108, FGF13, TAC1, PLLP, GRIPAP1, PFN2, TTC1, SST, DCLK3, PHLPP1, MAP4K4, AQP11, ULK2, ZFYVE16, SEMA6A, ALDH5A1, ZBTB7A, FGFR2, HECW1, NRXN1, PFKP, KCNMA1, HOMER1, ADCYAP1R1, CDK5, PLXNA4, ARAP2, FADS2, MAPK8IP1, MAPK11, PAK1, ENO2, VAMP2, MYO6, TMCC2, CA2, AKAP6, DDN, PPP1R14A, DOC2A, PTPRZ1, CACNA2D2, YWHAG, HTR2A, NHLH2, FRMPD4, RALGDS, CNTNAP1, MATK, SLCO1C1, AGAP1, NSF, C2CD2L, JPH4, ATP6V1B2, PPP3CA, TBR1, SNCA, TTBK2, PCSK2, TMCC3, GRIN1, BCAT1, PPP1R1B, LRRC7, PTCHD1, PRKCA, FOLH1, HAPLN2, MAST3, KIAA0232, CLN8, YWHAH, PTGDS, ZFR2, GABRB3, NRXN3, NEUROD2, CIMIP5, CHD7, PPFIA3, ZDBF2, CRACD, AHCYL1, CTNND2, KCNJ6, PRKCB, TUBA1A, MAP2, ZFYVE9, SEMA6D, PHYHIP, CDC42BPA, ACAP3, IQSEC2, ARHGAP26, HHATL, DSEL, GOLGA7, FXR2, MAPK8IP2, SEMA4F, CLDN10, DUSP8, NUAK1, NTSR2, TRIM44, SNAP47, SKP1, HIVEP2, ALCAM, APC2, PAIP2B, EPB41L3, SPAG9, ZFHX4, SLC7A14, STX1B, FXYD7, TNIK, PDYN, OPRK1, DLG2, NLGN1, CRMP1, DDHD2, CAMKV, ADGRB3, SNAP91, ENTPD3, CEP126, FYN, WHRN, NEUROD1, LUZP2, OPALIN, AKT3, NPTX1, P2RX5, HMOX2, PLP1, NALF1, GPR83, KLHL2, DDAH1, FA2H, SH3GL2, BAIAP3, ALAD, LRP2BP, SEPTIN8, WNK3, NFASC, CSMD3, MTMR4, YWHAB, PRKCG, GUCY1B1, SPHKAP, DLG4, CHGA, PREX1, TBC1D30, GPM6A, CCK, CLDND1, PPP2R5B, WSCD2, SLC29A4, NPY, SLITRK2, POU3F2, ANK2, NELL1, SLC12A5, PPP4R4, PCDH17, KCNQ2, SORCS3, BASP1, KLHL3, SNCB, SHTN1, DST, CLTC, NPTN, HCN2, DPP6, NRCAM, OGDHL, DLG1, NTRK3, KCNA1, FCHO1, GRM5, NDP, DEAF1, KCNK10, CLDN11, PTBP2, NAPB, B4GALT6, GPR37, FSTL5, GDI1, DBP, HERC2, SCN1B, CERCAM, SLC39A10, PALM, PLXNB1, MAP6, IMPA1, P4HTM, EPN2, MAGEE1, KCNC4, MT3, RAB11FIP4, CRTC1, AGT, TRIM23, SS18L1, SERPINE2, INA, SOX2, FADS1, LRRC8B, INSYN1, SV2B, P2RY12, CELSR2, MAP3K12, TAGLN3, KLHL32, WIF1, TANC2, CLCC1, NACAD, ASTN1, SLC2A6, MYEF2, HCN1, KCNN3, DPYSL4, CMTM5, KIF5C, ELMO1, SLC25A27, DRD1, SH3GLB2, ACHE, KCNQ5, GRIA1, PPP2R2C, BLTP1, SPAST, MYO10, CHRM3, UCHL1, SALL2, MYL6, DTNBP1, SLC30A4, DIP2B, KLHL4, DPP10, ARNT2, NXPH3, KBTBD8, GRIA4, MARCHF4, HACE1, PARD6A, HPCAL1, ARFGEF3, CEP170, PTPN11, EPHB6, BCR, FIG4, CORO2B, LRCH2, SLC17A6, RYR3, DGKB, GLS2, ZHX3, TAFA4, GAD1, LDOC1, CDH12, TAFA2, CPNE6, SPIRE1, DRD2, PPP1R16B, ITPKA, PADI2, OSBPL6, FABP7, KIFBP, ISLR2, KIF1A, SLC12A2, BMP7, BEX2, CAMK2A, RTN4R, CABP1, VAMP4, OLIG2, BHLHE22, GALNT17, SLC7A5, TMEM59L, TBC1D12, CHD6, SCN3B, AGTPBP1, SEC14L2, GPR62, CASKIN1, MAGI2, NOS1AP, DLGAP2, HDAC5, CSPG5, IQSEC1, FEZF2, IFT80, WDR7, ANO8, CCDC88A, PDXP, CDK5R1, TBC1D9, SYN2, CDH2, TCAF1, CACNG4, RASGRP3, G3BP2, DPYSL2, SLC7A11, PFKM, ATP2C1, MINAR1, ELMO2, SLITRK4, MBNL2, ZEB2, THRA, USP35, KCNJ16, RTN4, TYRO3, MAPK10, ANOS1, RORB, TTR, DMXL2, SLCO3A1, SLC4A8, ABCB1, RAPGEF5, GAD2, SUPT7L, ASTN2, CREG2, SLC25A14, BEND5, ELOVL2, CAPRIN2, SYNJ1, ENPP2, COBL, DOCK4, UNC13A, SLC45A1, BSN, CHN1, SLC9A6, SEMA3E, ANK3, PNMA2, GABRA5, KCNH2, STX12, ABLIM2, PTPRN2, NCDN, TECPR2, ARHGEF4, THSD7A, SLC1A3, TRIM2, CACNA1D, IGSF11, LRP8, BACE1, FMNL2, DOCK10, CBLN4, KCNIP3, NCAN, PDZD4, LPIN2, CPE, RAC3, BTBD10, GRID1, RANGAP1, SYN3, AMPH, NWD2, ITPKB, EFR3B, BCL2L2, KIRREL3, SLC1A2, PRUNE2, DUSP26, TSPAN7, PPFIA4, TAFA1, CACNA1A, SLC8A1, SLC25A44, FZD3, OPA1, GPR26, GNG3, OLR1, ARRB2, SNTA1, NAPEPLD, SNX27, PAX6, CACNG2, KCNC1, RUFY3, GRM2, HSPA12A, NGEF, CLIP2, GRAMD1B, EFCAB7, TPPP, SPATA2, ADAP1, FAM168A, LPAR1, ZNF365, SNAP25, STMN1, CYP46A1, APC, PTPRD, MADD, SANBR, CTTNBP2, PHACTR3, NDRG3, CHIC1, CADM3, RIMS3, GLS, PAQR9, KCNIP4, TUBGCP4, FRYL, PACSIN1, NGB, PLXNB3, SPMIP6, CBS, OSBPL1A, FUT9, SLC6A12, MAP1A, MOG, SERINC1, NPPB, ACSL6, DZIP3, CHRM1, SCN1A, SLC8A2, SSTR2, ARC, NUDT11, GRM3, JAKMIP2, CHKA, NTNG1, SLC30A10, APBA1, STOML1, CCDC85A, PPP2CB, PPM1H, CNTNAP2, ATRNL1, ZNF667, BEX1, NOL4, KIAA0319, ARHGAP21, ST8SIA3, ACTR3B, PHF24, CHD5, KIF3B, ZSWIM6, P2RX7, CYP2C8, NEBL, ATP9A, CNTN1, FAM234B, CCKBR, SRGAP2, PTN, SPOCK1, CA11, ADAM11, CDO1, S1PR5, DCX, ZIC1, AKAP12, USP11, SYNGAP1, SMPD3, STXBP5L, S100A1, ATP2B1, CNTN3, STAR, PRRT2, HRAS, LPCAT4, CA14, BIN1, SYT13, SCG2, ADGRB2, NOVA1, EHMT2, MACROD2, WASF3, ADD2, SYT1, HSPBP1, TRO, ZIC2, CPLX2, DNAJC6, WNK2, ADCYAP1, KBTBD11, IL1RAPL1, IPO13, TMEM132B, S100B, PSD3, FGF9, EPHA4, SSX2IP, MDH1, DAB1, CAMK2B, ARHGDIG, GPR85, MEGF10, CPEB3, HBS1L, GPRIN1, SPTAN1, PAQR8, GPSM2, NEFH, RAPGEF4, AMIGO1, CLMN, RGS7, DENND1A, PTPRR, CNKSR2, RGS11, TSC1, SLITRK5, FHIT, KIDINS220, SLC4A4, ADGRV1, DTX4, MGAT3, PRKACB, LRRC4, GABRA4, GABRB2, PRNP, AP2B1, TSPYL1, BEX5, ST6GALNAC5, BMPR2, PPP1R9A, GNAQ, CNTNAP4, EPHB1, NPAS3, LIN7B, PURA, ENTREP2, KIF5A, SORCS2, NEFM, MARK1, HPCA, SACS, KIF21B, SYCE1, TUBB2A, AAK1, MAPT, FJX1, RIMS1, CADPS, CACNG3, NCAM1, ACSBG1, PEBP1, LRRC4C, ATP1B1, NR2E1, RUSC2, MAPK8IP3, XKR4, FAM131B, CAMTA2, RPS6KA2, PAFAH1B2, DZIP1, RTN3, FAAH, FXYD6, TCFL5, SLIT1, SIPA1L1, ATP1A2, PRKCZ, GPRASP2, INPP5F, CALB1, PIK3CB, SYN1, PRKCE, EPB41L1, LRRN1, SEZ6L2, KCNN1

Column: bty301_supplementary_data1.txt--hgnc_symbol
Caption: locus x and a gene. Lists of genes identified as tissue-related are provided in **Supplementary Data**  Click here for additional data file
Genes (1102): EPB41L3, SYNJ2, NOVA1, TSC1, TUBB3, CIMIP5, ST8SIA3, HSD11B1, HACE1, PAK3, DBP, PPP1R9A, GPR83, SLC6A12, ZBTB7A, GAS7, OLIG2, VSNL1, APBA1, SPP1, TULP4, GPM6B, SLC7A5, PDXP, YWHAG, MDH1, ADGRA1, SECISBP2L, SLC2A13, NCDN, RAPGEF4, NAPB, SNCA, SLC25A14, HPCAL1, MARK1, CLTC, SLC4A8, CSDC2, CCKBR, TIAM2, BCR, NDRG3, TSPAN7, PFKP, AHCYL1, ATP1A2, WDR7, PPP1R16B, COBL, LIMCH1, SLC1A2, SV2A, CLIP2, TOX3, CCDC85A, GPR37, GRID1, FAM168A, KIF21B, EHMT2, ETV1, PTPN11, ABLIM2, AKAP11, HRAS, TAFA4, NMNAT2, ARFGEF3, TYRO3, TUBGCP4, SLCO1A2, HECW1, TRIM2, SLC10A4, NBEA, ITPKB, FAM234B, PAX6, HSPA12A, KCNIP4, MAP2K4, ZHX3, ANKRD36, ENO2, HOMER1, SCN2B, AQP11, GAB2, EFR3B, HHATL, MBP, GPR62, CRMP1, DISP2, DYNC1I1, CHGB, SS18L1, ZDHHC17, ZDBF2, L1CAM, MAPT, EFNA3, MTMR4, DOCK4, SLCO1C1, TSPYL5, P2RX7, TNIK, TSPYL1, GABRA1, PPP3CB, SNN, KIF17, ADGRB3, GPRASP2, GPSM2, SLC25A44, AGTPBP1, LRRC4C, CDK5R1, PRAF2, CHD6, ABAT, AQP4, MATK, ST6GALNAC5, GRIA1, RTN3, LRRC8B, ARNT2, NRGN, ATP10B, SORCS2, ARAP2, GPC5, GRIA3, FHIT, NOS1, BCL2L2, SULT4A1, STOX2, HSD11B1L, KCNK10, MYCBP2, CAPRIN2, SPOCK1, HAPLN4, TAFA2, MAPK10, SLC7A11, NRXN1, GNAI1, NPY, ARHGDIG, CACNG2, CRACD, ERBB4, CAMTA2, NEUROD2, SPAST, GAP43, CNP, SPTBN2, NAPEPLD, CLSTN3, AMPH, CLASP1, STS, CLDN10, GRM5, GNB5, ABCB9, CA2, GRIN2A, JPH4, APBB1, GPR19, DENND5A, SHTN1, TECPR2, STX1B, RAP1GDS1, PLXNB1, RYR2, MEGF11, GCK, CYP46A1, KCNA1, RANGAP1, FA2H, DPP6, ARHGAP23, LUZP2, VAT1L, NETO2, FSD1, COX6A1, TOGARAM1, TLN2, ZBTB47, ALDOC, NUAK1, SPMIP6, DRD2, USP31, RNF182, ALDH5A1, APC2, PLXNB3, TREM2, ZSWIM6, MBNL2, TAC1, ZNF804A, KCNN1, RGS7, ACSL6, ASPA, SLC7A14, SLITRK3, DDHD2, IPO13, GABRA4, CLSTN1, KCNIP1, KCNJ2, PTPRN2, CYP2C8, EPHA5, RYR3, GPRIN1, MATR3, PRUNE2, NECAB1, CPT1C, RGS11, SERINC1, SANBR, PRKCG, TRIM37, TUBB2A, IP6K1, SLC17A6, CNTN4, NPTN, SLITRK4, RALGDS, ZNF529, BIN1, PTPRD, AKT3, MAP3K12, FJX1, CNTNAP1, MAGI2, BMPR2, PCSK2, AHI1, FADS2, MAST3, RPH3A, SOX10, WSCD2, FXYD7, FTO, THSD7A, TOX, LRRC7, GALNT17, SHANK2, VAMP2, NEUROD1, GOLGA7, ADGRB2, KCNC4, DTNA, S100A1, GPR17, NGEF, KLHL32, BEX1, RAC3, SYCE1, EPN2, ZFP30, DAB1, CPE, NRG2, CDH12, NXPH1, HPCA, SEPTIN7, OPA1, SLC31A2, ATP2B1, CRH, FCHO1, MAPK8IP2, CA11, WASF1, TRIM9, FADS1, GRM3, YWHAH, SLC1A3, ITPKA, PINK1, BTBD10, BRSK2, GRIN1, STK39, PSAT1, CNTN1, CACNG3, RELN, INSYN1, CHN1, GABRG2, CDH2, RNF112, IQSEC2, ZNF536, TRPM2, VSTM2L, ABCG4, FMNL2, NRXN3, STMN1, MYO6, KLHL3, GPHN, PIP5K1C, SDC3, GABRB3, FBXW11, SEMA6A, CNKSR2, KATNAL1, TTYH1, CRTC1, KCND3, ZNF365, GABRB2, G3BP2, DOCK3, PRKCZ, CMTM5, ARHGAP26, NDRG2, MFAP3L, DOC2A, UCHL1, KIFBP, SYP, PJA1, KCTD16, CNTNAP4, MARCKSL1, ADGRV1, KLHL1, ZIC1, MACROD2, PPM1H, ENC1, ACHE, CAMK1D, INA, SLC8A1, FGF13, GPR158, ASTN1, TMEM108, IGSF11, PPFIA3, HCN1, SLC6A13, SALL2, CBS, ACTL6B, AGT, SSX2IP, CDK5, GRIA4, SLC8A2, ADAM11, EFCAB7, DIRAS2, AMIGO1, KALRN, PPM1E, INPP5F, KCNIP2, DYNC1H1, DST, BSN, NLGN1, RORB, CADM3, STOML1, SLC32A1, PAK5, DPP10, KCNA3, SOBP, TF, PPP1R14A, S1PR5, SEC14L2, SLC39A10, DNM3, SLC30A4, RUSC2, FEZ1, SYN1, MAPK11, PRNP, GFAP, PEBP1, SPTAN1, CABP1, ESRRG, CPLX1, ABCA2, BASP1, PCP4, APOC1, SLC6A1, ARPP19, DTNBP1, DMXL2, GPR85, SORCS3, DAO, PCDH19, USP11, EPB41L1, ANK2, PAK1, DPYSL2, GRM1, NRCAM, ZFHX4, PAQR6, OXTR, SST, PPP3CA, FRYL, GRAMD1B, MATCAP2, ITGB8, GLUD2, NEURL4, ARHGAP20, MAPK8IP1, YWHAQ, SNX27, CALN1, FAM184B, CAMTA1, SPTBN4, HTR2A, RPS6KA2, RAB3A, KCNN3, STXBP1, PCDH9, BEX2, LRP8, NECAB2, IMPA1, ADD2, EVL, RAPGEF5, HBS1L, CACNA1D, SLCO3A1, CBLN4, FABP7, IGSF8, SLITRK2, SYNE1, BMERB1, EPHA4, CDC42BPA, NDRG4, NELL1, SV2C, WIF1, KIRREL3, CAMK2G, SSTR2, DNAH9, DCLK3, EXOC6B, BRSK1, CAMKV, NLGN4X, PACS2, VGF, BEGAIN, SYNJ1, NPPB, CHGA, NEDD4L, ELMO1, TTC1, PTGDS, KIAA1755, CREG2, PURA, NR2E1, CNDP1, BLTP1, PANX2, ARRB2, SYN2, CERCAM, TSC22D4, MOG, CPLX2, SRGAP3, LGI1, CUX2, CHRM1, SNAP47, CA10, AGAP1, ZNF667, KLHL2, RAPGEF2, ROBO2, AVL9, PARD6A, KNDC1, PPP2R5B, OPALIN, ULK2, PHYHIP, CSMD3, CDO1, PIK3CB, DEAF1, STX12, PLD3, IL1RAPL1, ADCYAP1, ENPP2, SLC12A2, IPCEF1, KIF3B, PRODH, LRCH2, MARCHF4, TRPC1, MAP1S, NLGN2, DUSP8, CPNE5, KCNIP3, PHLPP1, LIN7B, KLK6, NOS1AP, FXYD6, NEFH, DAAM2, TMCC2, GALNT13, DPYSL4, DUSP26, RUFY3, TANC2, RALGPS1, RTN4R, CLCC1, RTN4, STOX1, SLC4A4, PCDH17, CX3CR1, RAB11FIP4, DNAJC6, DLGAP2, DDN, NTSR2, IFT80, RGS4, TCFL5, THRA, ZFYVE28, CTNND2, TTBK2, SLITRK1, NCAN, FAM131B, TRPM3, KCNQ2, KCNMA1, SLC7A10, SCAPER, PEA15, HIVEP2, SOX2, ATP13A2, SLC12A5, ADCY2, TPPP, NEGR1, KIAA0513, CLDN11, JAKMIP2, NPAS3, ARC, ADORA1, SACS, DNM1L, RIMBP2, PTCHD1, FXR2, KCNC1, KIAA0232, NXPH3, MYO10, HSPH1, EPHB1, PREX1, ABCG2, DOCK10, SERPINI1, SEMA6D, ACAP3, SLC8A3, PRKCB, ENPP4, PCDHA9, SKP1, KCNJ3, WDR47, CSPG5, TAFA5, JAM3, GPRASP1, ANKIB1, PFKM, CALB1, BAIAP3, SCN2A, DCX, KIAA0319, PDZD4, CACNG4, STX1A, PHACTR1, DZIP1, SLC29A4, TRPC3, PRRT2, CCDC88A, CLN8, SLC17A7, IQCE, CALB2, RIMS3, TRIM23, USP35, KLHL4, GRM7, P2RY12, MYORG, MYL6, DCLK1, CLMN, PPP2CB, ANKH, KBTBD11, GAL3ST1, P4HTM, SYN3, DDHD1, SMOC1, RABGAP1L, S100B, NEFM, THY1, SIRPA, CIT, SNRPN, MAPK8, SEPTIN4, ATP6V1B2, SCN1B, SV2B, NRG3, CCDC136, PDE4B, CTXN3, TMEM59L, FRMPD4, SERPINE2, PLP1, SAMD12, FAM107A, ST18, PLAAT1, BTBD3, NEXMIF, CELSR2, MT3, PAQR8, CHD7, LPAR1, SORT1, GLS2, TTR, ATP9A, NRXN2, PAIP2B, APBA2, GRIN2C, CPEB3, GRIA2, ASTN2, ALAD, SCG2, TBR1, KBTBD8, FGF1, SPOCK2, AKAP12, CASKIN1, FEZF2, SH3GLB2, SLC30A10, AAK1, RAB6A, SLC25A27, AKAP6, KIF5A, DNM1, DLG2, PHLPP2, PLEKHA6, WASF3, NTRK2, HERC2, GUCY1B1, NSF, PLLP, CNTN3, MAG, ACOT7, CORO2B, CLASP2, OLIG1, INPP4A, TMEM132B, SEMA4F, FUT9, ATCAY, CACNA2D2, SYT13, TTC9, PCLO, ZFHX2, SYNGAP1, CARTPT, HDAC5, NUDT11, PLXNA4, ADAP1, MAP4K4, EEF1A2, GABRA5, GDI1, PTPRT, SHC3, NGB, NTRK3, YWHAB, PACSIN1, ZFYVE9, NCAM1, GRM2, KCNJ16, GNG3, SYT1, ATP1B1, SNTA1, ST6GAL2, LRRTM2, CA14, LNX1, ADCY1, ISLR2, ETV5, NAP1L2, PSD3, ELAVL4, MAP1A, NDP, ABR, MECP2, CPNE6, HSPBP1, RTN1, NAPG, MGAT3, SRGAP2, PPFIA4, GABRB1, KIF21A, BMP7, MYEF2, SNCB, BDNF, NWD2, KCNN2, WSCD1, PRKACB, KCNJ6, KCNQ5, PAFAH1B2, CADPS, BACE1, LPCAT4, PEG10, CHRM3, SEMA3E, CAMK2N2, FGF12, PIAS2, PPP1R1B, TRAK2, ERC2, RGS20, TLE4, KCNH3, PSPH, OPRK1, FIG4, SLC9A6, TRO, ABCB1, FAIM2, CADM1, PPP4R4, DLX1, SNAP25, HIVEP3, CCK, DZIP3, GPM6A, PRKCA, BTBD9, ELOVL2, CLDND1, SOX11, DRD1, SLC45A1, DTX4, MADD, PPP2R2C, ZEB2, ATP1B2, BHLHE22, TP53BP2, FSTL5, TAFA1, DENND1A, ANOS1, LPIN2, ANO8, MAGEE1, HMOX2, ZFYVE16, SEPTIN8, JPH3, PAQR9, PREPL, MAPK9, DNAJB2, ACTR3B, SMPD3, APC, ELMO2, BTBD8, NOL4, CAMK2B, WNK3, ATP6V1H, MINAR1, HPRT1, DDAH1, TCAF1, CYFIP2, CACNA1C, MEGF10, PTPRR, PAFAH1B1, CAMK2A, POU3F2, NALF1, BEX5, MAP1LC3A, SLC4A3, OSBPL1A, PTBP2, SORL1, FUNDC1, SCRN1, NAP1L3, TSPOAP1, ATRNL1, APPBP2, HAPLN2, ZFP14, OGDHL, OSBPL6, RAP1GAP, MAPK8IP3, SLC1A1, SH3GL2, PJA2, NTNG1, ITM2C, GPR26, RIMS2, ATP2C1, TMEFF1, FGF9, CNTNAP2, GLUD1, ALCAM, P2RX5, LDOC1, KIF5C, SCAND3, DPYSL5, DLG4, ENTPD3, KCNB1, PDE1B, ARHGEF4, SPAG9, SPHKAP, CEP170, ZIC2, DCTN1, HIP1R, PLCB1, WNK2, GLS, SCN3B, CEP126, FZD3, FAM169A, TSR2, ADAM23, PLEKHH1, GRIPAP1, NEBL, AP2B1, TBC1D12, CDC50A, SEZ6L2, ZFR2, KIDINS220, ADGRL1, PHACTR3, STXBP5L, LRRN1, C2CD2L, FGFR2, SYT4, KCNH2, VAMP4, CBR1, FYN, PNMA2, GAD2, MAP2, CDH10, ANK3, HEY1, SLC24A2, RAB3IP, NACAD, KIF1A, FOLH1, LPGAT1, CTTNBP2, ATP1A3, DGKB, ARHGEF9, SLC2A6, SLIT1, BEND5, SPATA2, SEC14L5, HECW2, SNAP91, ERMN, RNF157, FGFR3, SLITRK5, ADCY5, TBC1D9, TMCC3, PFN2, TUBB2B, NPTX1, MLC1, PCDH10, APOE, PPP2R2B, OLR1, SIPA1L1, IQSEC1, CKB, FAAH, CACNA1G, BCAT1, NFASC, MAP1B, KCNJ4, LMTK1, CHD5, PDYN, ADGRL3, CACNA1A, ATP6V0C, KCND2, ENTREP2, NHLH2, GNAO1, SBK1, SNPH, PRKCE, SEZ6L, HRH3, PTK2B, HACD3, DSTYK, CHIC1, SUPT7L, GABRA2, HCN2, ACSBG1, PALM, LMTK3, GAD1, DSEL, LRRC4, RIMS1, TBC1D24, PADI2, B4GALT6, GABARAPL2, MPPED2, GNAQ, CAMK4, EPHB6, DIP2B, KIF1B, TUBA1A, DLG1, HTR2C, B4GALNT1, ARHGAP21, WHRN, XKR4, UNC13A, LRP2BP, RHOBTB2, WDFY3, MYO16, KIAA1549, SLC13A3, MAP6, CNR1, PENK, PTN, MRAS, MARK4, PTPRZ1, SLC23A2, SPTB, SPIRE1, ADCYAP1R1, MAP7D1, RASGRP3, GNAZ, CHKA, SEZ6, SCN1A, STAR, RFX4, TAGLN3, TRIM44, SCN3A, TBC1D30

Column: bty301_supplementary_data2.txt--ensembl_gene_id
Caption: locus x and a gene. Lists of genes identified as tissue-related are provided in **Supplementary Data**  Click here for additional data file
Genes (1684): PDE11A, CREB1, NR3C1, CACNA1C, SALL1, CNR1, TRAP1, CCN2, CHRM1, CACNA1H, COL18A1, JUN, GJC1, GHSR, YBX1, PTK2B, ANKRD2, DPP6, FKBP1A, HNF4A, MAPK8, MYOF, IL2RG, PEMT, DLG4, XBP1, CREM, GCKR, TRPC5, KCNJ8, PDE5A, PLG, FGFR2, ACTB, ADAMTS9, CLTC, GH1, FOXA2, CHUK, GOSR2, DCN, ADAM17, SALL4, DIO2, ACE2, CYP1A2, ITPR2, CLIC1, IL13, GPC6, SLCO1B1, IGF2BP2, SPHK1, AKT2, PDGFB, CASQ2, OPCML, OXTR, ADH1B, SHH, CXCR4, ENG, TNFRSF9, CKMT2, TCF21, APOC2, CDKN2A, IL1R1, NFATC2, FABP4, CPN1, F10, PLXNA4, GSTCD, ABCB1, NR1H2, SCNN1G, SH2B1, ZNF652, AR, MVP, ACVRL1, MMP1, INSIG1, LRP6, PTX3, PAK1, MAPK1, TPMT, RO60, MEFV, TRPC6, SGK1, AQP1, ID2, CX3CL1, LRRK2, VLDLR, ARF3, ERAP1, CRHR1, NPY, PTCH1, RBP4, ADIPOR1, PRKAR2A, PKP2, SMARCA4, CELF1, UTS2R, HSPB7, NPPC, THBD, RPS6KA1, TREM1, RUNX1, FBXO32, MYH9, ACTN4, KCNE3, GNPDA2, FGF23, TCF7L2, LSP1, HEY1, OBSCN, MYH7, IL16, HHIP, MMP13, SIRT1, GP1BA, CTLA4, FBLN1, SLN, PYGM, FOXO3, PRKCQ, CCL7, OGG1, APOC4, JARID2, DRD2, LEP, PRKAB1, IL6R, GJA4, TRPC3, ADRB1, LMNA, PINX1, BSG, TRPV4, ACADM, THBS1, LTA, DYRK1A, FOXP3, DSC2, ADH1C, PTGES, TNNI3, ARF1, PCDH15, XIRP1, TJP1, INPP5D, PLEC, PLCG1, CREBBP, HDAC4, WNK1, SOD3, CDKAL1, PRKAR2B, ATP1A1, TBX20, PDIA2, IKZF1, SOCS1, ITGB1, TFPI, YWHAQ, PTK2, VCAN, RCAN1, CDKN1A, TRIB1, LPA, AGT, IDH3A, SELL, ANXA5, HMGB1, PDZK1, TFAP2B, COL6A1, PTEN, DHCR7, SOCS3, PHACTR1, POMC, NPR2, CUL3, FGG, CASP9, CTNNA3, HDAC1, ELANE, NPC1L1, MEF2C, GSTM1, ADORA1, TLR9, PEPD, PCNA, CBL, CALR, REST, NOD1, PDE7B, GRB2, CAPN1, NOS1, MYBPC1, EXT2, CYP11B1, NOTCH2, BHMT, MYBPC2, LRP5, DDT, NME1-NME2, MMP3, EGLN1, HSPA4, MTCH2, MGP, NCOA2, EDNRA, CAMK2D, OLFM4, EMD, TYMS, SCO1, POPDC1, IL6ST, G6PD, UGT1A8, TERT, ACTN3, PRKD1, G6PC3, AVP, EPHA1, PTGER3, ESRRA, LNPEP, RBFOX1, CFD, ANGPT1, WFS1, PNPLA8, PPP2R1A, BCL11A, SLC23A1, AGTR1, FASLG, SFTPD, MTTP, PKD2L1, JAK2, CD34, TNC, SHOX2, CNTNAP2, LGALS3, BDH1, NFIA, NF1, ITGAM, F2, PIM1, TIMP3, STK39, RNLS, CXCL16, TXN, GJD3, PDGFRA, PLCB2, CYP19A1, DDC, FXN, AHNAK, ATP2B2, PPARGC1A, CD163, RSPO3, NLRP3, RDX, GSK3B, HBB, ATP6AP2, CPB2, DOCK7, MIF, PTPN22, INSR, EPHX2, ABCC9, TAGLN, ITPR1, CKB, TYMP, HDAC7, PDE4B, IL18, HIF1A, APOL1, SLC19A1, ATP5PF, PDE3B, FGF16, IFIH1, ADAMTS1, NTRK2, FGF1, KCNJ4, TMEM38B, MAP2K2, SMC3, CCL2, PROM1, TSC1, IGFBP1, PRKCB, CCN4, DMD, KCNJ3, AXIN1, ID3, S100B, ARFGEF1, MECOM, POU5F1, GRK5, PLA2G5, GSTM2, APOA4, SOX6, HAVCR1, TRPV1, F2RL1, MYL3, SOST, GAB1, FDFT1, LTBP1, SQSTM1, SBNO1, CD226, CST3, GDF15, PTPRD, ZFAT, CSF1, ILK, PPARGC1B, DNM2, MMP2, HTR2A, GIPR, P2RX1, ATF3, HSP90AA1, TF, HMGA1, GYS1, ANGPTL4, CA9, CNTLN, LIPG, CHD7, TMEM43, HTR2C, LITAF, MAPK3, AGER, UCP1, TH, IRS2, FLT1, UGT1A9, LAMA2, MYL2, MAPK11, AGL, KCNQ1, P2RY1, ADRA1B, IL1B, UBC, COX7A1, FOXP1, HTR2B, ATP2A1, CENPW, ALMS1, SELPLG, EDNRB, CHRM3, CRIPTO, MYLK, NFATC3, PLCB1, CAT, PLCD1, TGFB2, CAV2, GBE1, NECTIN2, CYP3A5, ATP1A3, GLA, SLC22A4, SCN10A, ADRA2A, RAB5A, PPP3R1, MICB, KLKB1, PRKAG2, APLNR, SRCAP, MSRA, TGFBR1, MYOT, ATP1A2, SMAD7, FIGN, STAT5B, IL10, BACE2, DNASE1L1, ELAVL1, GGT1, TPM1, ANK1, FURIN, MDH1, PTGS1, RREB1, S100A6, BMAL1, LAMC1, HLA-DQA1, ALDOA, LEPR, MAP1LC3A, MYH8, MMP7, TXNRD1, AHSG, PPP1CC, TBX18, GSR, OLR1, HLA-DRA, TBX5, G6PC2, NPPA, IL27, MCL1, RAMP3, TRIM63, CCL11, CDH1, GATA1, CRYM, VCAM1, NTN1, PPP1R12A, NOS3, RELA, TBX1, BUD13, HDAC9, HEYL, LPAR1, USF1, CKM, GAPDH, RYR1, MRAS, TTR, IL33R, TLR8, MPO, STAT3, BAG3, CASP1, ISL1, ARRB1, IL23R, FTO, IFNGR2, TMEM38A, ADAM19, PRKCD, PNMT, VEGFB, ABO, CACNA2D1, TLR4, SLC2A1, ODAD1, TRIM55, TRPM7, CA4, MAPK9, PPP1R3B, SLC6A2, GPC3, TLR2, SFN, ANXA4, UGT1A4, EGLN3, STK4, BMPR1B, TICAM1, NOX1, NFE2L2, PPP3CA, ROR1, UBE2D2, PFKFB2, MED1, TNFAIP3, RRAD, COL6A3, IRAK1, LOX, TNFSF4, CA3, TAL1, STAT4, TGM2, ITLN1, NR3C2, INHBA, GNA12, LTC4S, PRKCA, KCND2, GP6, HLA-DQB1, DECR1, PER3, HSPB8, DKK1, XRCC1, PKN1, RGS5, CSK, TNF, UGT1A7, WT1, DKK3, OSM, DSG2, FBLN5, SCGB1A1, NFATC4, CD44, GATA5, IL12A, SERPINA4, BMP2, CILP2, ITPR3, ICA1, SAA1, DAG1, AGTRAP, DSP, TP63, RAPGEF3, PLN, NUCB2, CSF3, SMAD4, ZEB1, MTR, CTNNB1, MTNR1B, CRH, JPH2, TNNI1, HBS1L, FHL1, GOT2, PSEN2, MYOZ2, IGF2R, LRP2, MAP3K5, UBE2D1, MMP8, KCNJ11, ACADL, CETP, RGS2, THPO, FABP7, GLP1R, KLF2, MRTFA, STAT1, DGKB, PXN, SERPINA1, SLC12A3, CAV1, RNASE3, SLC2A9, SCN5A, UCP3, SRF, TRPC1, ARG1, ACTN2, ORMDL3, CDKN2B, IDE, TNS1, NQO1, HDAC5, TSLP, TOMM40, RHOJ, NFAT5, PLA2G7, ALOX15, ADAM12, TPCN2, BRCA2, PRKAR1A, RAP1A, ELN, AKAP9, PPP1CA, MAP3K1, UMOD, UBE2I, IRS1, UTS2, LUM, PIK3CA, PTGDS, CRELD1, ADAMTS13, LAMA4, AMPD1, APOC1, CACNB1, APOH, LPP, JUP, DUSP1, MME, ALOX12, GSTP1, ERBB2, RBM20, SOX2, ITGA6, EDN1, SERPINA6, KCNAB1, TCN2, TIMP1, ACTA1, PLA2G6, ADAM10, SLC4A7, KCND3, PLAU, GATA4, TSBP1, ERBB4, CELSR2, MMP14, MACO1, C1QBP, ARRB2, ITGA7, VHL, CPT1A, VEGFC, SCNN1B, KCNIP1, INSIG2, NR5A2, HHEX, ESR1, GPER1, NCAM1, AQP2, DBH, RPL13A, HJV, TGFB1, VPS13C, NOTCH3, APOA5, PARP1, PSRC1, IL1A, SGCD, AK1, IL2, FCGR2A, ITGB2, TSC2, EYA4, CBS, FTH1, NFKBIL1, HSPB6, S100A1, CD274, VIM, WWOX, GCH1, ENTPD1, IL21, GNAI2, TRPM3, GRB14, SEC16B, CLOCK, HDAC2, VKORC1, TBXA2R, GALNT2, SP1, ROCK1, ID1, CYP1A1, RFC1, TAC1, SLC16A3, ECE1, HAND1, ANXA2, F2RL3, CSRP3, TNFRSF1B, SLC2A4, IL4, ADRB3, PLD2, CCR5, ABCG5, SMYD1, EHMT1, HTR4, BHMT2, IGF2, KCNJ5, KCNA2, SMAD2, NCOA1, CCND1, SPTBN1, TNFRSF1A, PKD1, SOX9, CASP3, HDAC3, HMGCR, HBEGF, TAFAZZIN, SLC12A1, MAP2K1, SLC16A1, DDR1, F11R, ATP5F1A, TIMP2, NFKBIZ, MAP3K3, SNTA1, CXCR3, CIB1, PDE1B, COL3A1, CNTN4, TNFSF11, HAND2, ITGA1, ABCG8, DRD4, CDH2, CLU, CTF1, SOS1, KCNK9, COL4A1, COL1A1, LAMA1, PRKAG1, REN, NIPBL, ADAMTS7, PTAFR, ATP6V1E1, FUT3, HCN4, AKR1B1, KCNJ1, NPC1, ZBTB16, DYNLL1, PPP3CB, CYBB, VCL, LYPLAL1, PTGER4, YWHAG, KIT, TIMP4, MB, MYBPC3, ANPEP, FRMD4B, CMYA5, LIPE, PKN2, ADA, WNT3A, CITED2, PON3, JAZF1, NTM, ABL1, GPT, IFNG, ARVCF, LDLRAP1, CEBPB, NPPB, GJA1, PALLD, SLC22A3, PDE4DIP, SHC1, DES, ITGA2B, ADRA1A, ENO2, P2RY12, TNFSF10, ABCC6, TGFBR2, TIE1, NUCKS1, ADRB2, POSTN, VTN, TRDN, VEGFA, PPARG, TLN1, CP, KCNN3, PSAP, MRTFB, MTPN, OPRM1, CALM3, SAMM50, RORA, SYNE2, CEP85L, NRG1, FOLH1, ACP1, MATN2, HSPD1, LMCD1, CFTR, ARF6, STAT5A, SERPINC1, F2R, KITLG, KCNQ5, STC1, ITGA3, FGF21, NISCH, AIF1, FOXC1, KIF6, EHD3, OXT, PRKCZ, CAMK2G, FLNA, NOTCH1, CAPN2, ALB, GSDMB, CHGA, NDRG4, CALCA, HCAR2, IGF1R, STIM1, HSPG2, F5, CYP2J2, SCARB2, NCK1, SORBS2, ADAM9, IL17A, PLAUR, IL5RA, TNFSF15, YY1, HLA-B, TBL2, CPT2, ADIPOQ, DDAH1, CEBPA, THRB, ART3, CRP, CCR4, COMT, FADS2, UGT1A6, MYOM1, CHRNA3, CS, PDK4, ALOX5, PDLIM1, PTH, PCSK9, GATA6, DNM1L, PITX2, MDK, PROX1, MECP2, TFR2, SLC9A1, KCNJ12, LBH, ITGA4, HCRTR2, MAPT, LAMP2, AGTR2, BCOR, PLTP, KCNMA1, IL7, VWF, CTSS, KCNMB1, CYP1B1, CAPN3, CMA1, IGF1, MDH2, RARA, RLN2, IGFBP3, CSNK2A1, GPX1, COBLL1, RNF207, P2RY2, ZNF202, SERPINE1, SLC3A2, PDGFRB, MSR1, FABP5, APOE, FOXP2, SMAD6, EDN3, UGT1A10, EFNB2, KMT2A, RAMP1, FOXC2, ALDH2, CX3CR1, BAZ1B, TANK, APAF1, SLC12A9, ANGPTL2, CD55, VDR, ARL15, HRAS, GATA2, EPHX1, DNAH5, CSF2, PRL, F9, TMEM18, KCNN2, NKX2-6, EVC, MMP10, ESR2, POLG, CD40, LRP1B, C4A, TEAD1, THBS2, NR1H3, OPA1, NPR3, EGF, CXADR, HPR, CPS1, FADS1, LDB3, GATA3, IL15, PON2, SLC4A1, NPHS2, MICA, PARK7, PPIA, APOC3, FLI1, HP, HNF1A, TP53, CKMT1A, SLC29A1, VASP, KAT6B, PTGS2, KLK1, CYBA, KCNK2, SORL1, MFGE8, FCGR3A, BMPR1A, ATXN2, GNAI1, GSN, LRPAP1, SERPINF2, FGF2, LPL, CHRNA5, MAOA, TNXB, ANGPTL3, TMEM258, PTGIS, MTOR, HLA-DRB1, PLCE1, MT2A, NFATC1, BDKRB2, ADM2, RETN, CYP2C8, LTA4H, LDHA, FGFR1, FHOD3, HEY2, CALM2, YWHAZ, ANKRD1, APOA1, NEGR1, CFLAR, CD36, SLC9A3, MASP2, PRDX1, F8, IL6, SLIT2, NNT, SLC22A5, TMIGD3, LTB, FLT4, NEDD8, FAAH, NEDD4, APOA2, TBX3, DDAH2, MLXIPL, NAMPT, PRKACA, KL, CLEC1B, P2RX7, FCGR3B, CLIC2, ABCC4, NODAL, CALM1, PDE4A, SMG6, ANK2, ABCA1, CD46, ADCY5, SRI, MDM2, CYCS, FOS, TLR7, KNG1, TNFSF12, GOT1, SCN1A, AVPR1A, PRKAA1, EEF1A1, PCK1, ERBB3, GUCY1A1, DNM3, MYPN, CHRM2, MYH6, B2M, SDHC, CALCRL, PROCR, NOD2, RIPK1, PPARD, LTBP2, MMP9, AMBP, CD4, GNB3, MED13L, HSPA8, KCNJ6, ITGB3, CKMT1B, GBA1, ABCC1, PAPPA, BAX, PGD, BIRC5, DLC1, SLC26A8, TGFB3, SCARB1, KCNK17, TNFRSF11B, PDIA3, NFKB1, CAPN5, GAA, BMPR2, MYL4, GSTM4, DPT, HLA-DPB1, CTSD, TRIM21, KCNE2, SRC, PMVK, MAPK14, FNDC4, KAT5, AVPR2, KCNA5, ESRRG, EGR1, SLC11A1, FAS, SLC4A4, F7, TLR3, S100A9, TCAP, TTN, SEMA6D, FGA, HMGA2, WNT11, IL2RA, SYNE1, C3, CTSG, PRNP, SLC6A8, BNIP3, RXRA, PIK3R1, CYP17A1, PTPN2, BDKRB1, GPR55, FLNC, ATP2B1, SMAD1, TRPM4, PLA2G2A, CHI3L1, NOX4, AXL, COX6A1, HSD11B1, UCP2, ABCC8, GCHFR, TBXAS1, FOXO1, CDKN1B, RHOA, P2RX4, SORT1, PTPN11, KCNH1, TRAF6, CHIT1, CDK1, FASN, CSNK2A2, ZEB2, ADAM15, DYSF, MUC16, SLC25A4, RGS4, F3, ITGB1BP2, KCNE1, PDE4D, ATF2, ADM, F13A1, ASPH, CSNK2B, CRY2, PPP1R12B, ADORA2A, CYP2C19, NEXN, CSMD1, ADRA2C, BMP10, PLEKHA7, MID1, FUT2, NPR1, BDNF, PROS1, CLCN6, SERPINF1, SELP, HMOX1, PRKAA2, ACTN1, DLD, SIRPA, GCG, ENPEP, MTHFR, F12, LTBP4, CACNB2, IL1RAP, HGF, ATM, SLC25A3, PON1, HEG1, PIK3CG, TGFBI, IL33, ACTA2, NOL3, MASP1, HSPB1, ATP2A2, SLC39A8, LAMA5, BCAR1, FMR1, GCLM, UBE2L3, NGF, ENAH, TNNI2, SREBF2, ICAM1, DLG1, ERG, IL12B, CDH13, GHRL, PDE2A, CYP11B2, CYSLTR2, FGFRL1, CAMTA1, PPP2CA, PRTN3, COL4A2, CXCL12, CYP2D6, NEB, YWHAE, CPT1B, HLA-G, PTPN1, ITGA2, SLC2A2, EGFR, PTHLH, MVK, CUBN, DGAT2, ABCB4, BRCA1, PDE3A, RXFP1, NEDD4L, ACADS, F11, AKAP6, KRAS, AKT3, CXCR2, ZFPM2, RLN1, BCAT1, APLN, TNNT2, ACE, PRKD2, TWIST1, IL4R, TFAP2A, FHIT, IRX4, HOPX, FABP3, MTHFD1L, PTGIR, BCHE, FHL3, CACNA1D, FXYD1, SLC6A4, KDR, NOS2, ROCK2, JAK3, CYP2C9, PPP2R5C, SLC35F1, ITGA5, TNFRSF11A, FAF1, HDAC8, SLC30A8, FNDC5, CD28, CFP, STUB1, CNR2, KCNJ2, RAF1, JAK1, CFH, A2M, AKT1, SMAD3, XIAP, AKAP10, TSHR, REL, MYLIP, PGF, IL1R2, RYR3, MYL7, CYP7A1, KCNK1, IMMT, EPO, CYP3A4, ABCG1, COL15A1, KCNIP2, RYR2, ANGPT2, NRAS, MKKS, AGXT2, NR1I2, SGK3, IL1RN, PKD2, NOS1AP, AIFM1, CORIN, INS, DTNA, GCK, APOB, ROS1, SCN1B, ADCY3, VAMP8, APOO, FOXH1, UCN, HAMP, EHD1, GDF1, SDHD, EP300, IL38, CYP2E1, FBN1, THBS4, NDUFS2, MTHFD1, FBN2, NID1, WRN, STK11, NEBL, GNAS, TNNC1, MYL6, SREBF1, DMPK, CXCR1, TCF3, FTL, TPM2, PROC, HMGCS2, GSTO1, GRK2, MYOZ1, SLC8A1, MYOCD, S1PR1, PDCD6IP, FADS3, SPP1, BMP7, CFC1, INPPL1, MFN2, PRDM16, LGALS1, MEIS1, PKP1, FKBP1B, PPP1CB, F2RL2, GPC5, MEF2D, PRKG1, CA2, PROZ, HRC, MYH3, FHL2, STAT6, LDLR, THRA, PCSK1, SLC4A3, FABP1, CD14, PCCB, CAV3, ACVR1, IKBKB, PRKCE, EPAS1, CDC42, SH2B3, DPP4, CTH, ASAH1, DNAH11, HLA-A, FLNB, FABP2, PNPLA2, MTRR, TGFBR3, XRCC6, CCL20, KCNA3, AFF1, CLCNKA, SURF1, SDHA, ANO1, CYP4F2, BCL2, TBX2, C5, IL2RB, ENPP1, LIPC, C4B, IL7R, CDH5, NAT2, EDN2, FYN, NT5E, CTSK, KHK, RAD51B, ITGAV, MYH15, HSPA1A, NKX2-5, BMP4, CRYAB, KCNK3, LCN2, VIPR2, TNNI3K, IRF1, ACAN, CASR, KCNQ3, KAT2B, RAC1, LGALS2, PTPRM, SIRT3, EZR, BGN, CXCL10, PDGFD, SOD1, EHD4, ERCC2, BRAF, ATP1B1, TNNT1, CD81, S100A4, MBL2, ADORA2B, ATP2B4, SULT1A1, GZMB, ZIC3, TFRC, RACK1, LCAT, AKAP13, SDC4, SLC20A1, FGD1, ARFGEF2, SUPT3H, APP, PLA2G4C, JMJD1C, ANG, KLF15, ABCG2, ADD1, RGS3, GNAQ, SNCA, TEK, GRK4, SCNN1A, TPCN1, MC4R, JAG1, MAP2K6, APOD, CELF2, MET, PPARA, CAPN10, ACTC1, AHR, PCSK5, MSTN, COL1A2, MYD88, MADD, LRP1, KCNH2, UGT1A1, SCD, COX7B, NID2, TNFRSF8, RAB11A, POLR2A, SOCS2, SPARC, PLAGL1, PDE1A, MAP2K5, NRF1, KLF4, MAPK7, FN1, ACACB, IL5, ANXA1, UBE2D3, TRAF2, BIN1, SELE, HLA-C, RAB27A, RENBP, CD40LG, CASP8, FGF5, AOC3, NRP1, ALCAM, FGB, ZFHX3, MYH10, MST1, ALOX5AP, RPS6KB1, TRIM23, TFAM, PLA2G1B, NT5C2, HBA1, HFE, ATP5F1B, COX8A, ALPL, LCT, HCN2, SUMO1, ABCB11, PLAT, MYH7B, CCR2, MEF2A
